Source: Rummagene, which extracts columns of genes from supplementary tables. Genes are given as human symbols even where the study used another organism, and not in the table's order.

Genes (9): CDH1 PTEN MUC5AC ARID1A MLH1 NTRK1 TP53 APC PMS2
Column: fonc-15-1636122.nxml-Table_1-Gene

Paper: PMC12537366
